Paper: PMC4254204
Source: Rummagene, which extracts columns of genes from supplementary tables. Genes are given as human symbols even where the study used another organism, and not in the table's order.

Column: 12915_2014_95_MOESM5_ESM.doc-0-Genes
Genes (25): ACTA2 AFP FOXF1 GAPDH GATA6 HAND1 HDAC1 HDAC2 HDAC3 HDAC4 HDAC5 HDAC6 HDAC7 HDAC8 HDAC9 HES1 NANOG NCAM1 NCOR2 PAX6 POU5F1 PROM1 SOX1 SOX17 SOX2
